Paper: PMC3636093
Gene lists read by software from the paper's tables and supplementary files (Rummagene). Names were converted to human gene symbols, whatever the organism studied; row order is not kept.

Column: pgen.1003464.s007.xls-Table_S2-Unnamed_1
Caption: intragenic DNA copy number breakpoints across the 882 cancer samples analyzed (Figure S3B and **Table S2**)  Candidate rearrangements nominated by DBA.(XLS)  Click here for additional data file
Genes (53): NUP98, MET, JAZF1, THRAP3, PAX5, EWSR1, ROS1, ETV5, RAF1, CCND3, LPP, EGFR, SUZ12, SET, PDGFRA, CREBBP, PRDM16, BRAF, NOTCH1, SLC1A2, MYB, BCL2, MSI2, PAX3, CLTC, MAML2, FGFR1, PICALM, ATF1, RUNX1, PBX1, PLAG1, ARNT, MN1, ERG, FLI1, LMO2, NUP214, TCF12, RET, TCEA1, CTNNB1, ETV6, RANBP17, TCF3, KMT2A, JAK2, ALK, ABL1, DEK, CREB1, CDK6, CRTC3
